Paper: PMC12466079
Source: Rummagene, which extracts columns of genes from supplementary tables. Genes are given as human symbols even where the study used another organism, and not in the table's order.

Column: 12863_2025_Article_1355.nxml-Table_3-Gene_name
Genes (12): CPM, GLIS3, KCNH1, KNG1, LCP2, MSI2, MTNR1B, REDIC1, SLC22A1, SLC24A4, SORCS2, TTC7A
